Source: Rummagene, which extracts columns of genes from supplementary tables. Genes are given as human symbols even where the study used another organism, and not in the table's order.

Genes (8): B2M PCLO TP53 CREBBP KMT2D LRP1B CARD11 PIM1
Column: mmc4.docx-0-Mutation; mmc5.docx-0-GENE

Paper: PMC11726095
